Paper: PMC9581001
Source: Rummagene, which extracts columns of genes from supplementary tables. Genes are given as human symbols even where the study used another organism, and not in the table's order.

Column: DataSheet1.CSV--Symbol
Caption: Click here for additional data file
Genes (24): ACVRL1, AURKB, BIRC5, BSG, CASP1, CD247, CD40, CD44, CHUK, CXCL12, FN1, HDAC4, HSP90B1, IFNAR2, IL5, IRAK4, LGALS1, MIF, PPARA, PRKCQ, PTHLH, PTPN6, RAF1, SIRT1
